Source: Rummagene, which extracts columns of genes from supplementary tables. Genes are given as human symbols even where the study used another organism, and not in the table's order.

Genes (52): ACLY, ALMS1, ATXN10, BCAS2, BIRC6, CALM1, CCT4, CCT5, CCT8, CDK5RAP2, CEP85, CTDP1, DCTN1, DNM2, DYNC1H1, DYNC1I2, EMD, ERC1, ESPL1, FLII, HAUS5, HAUS6, IQSEC1, KIF11, KIF7, KRT18, LUZP1, MMS19, NCAPD2, NEK9, OBSL1, PCNA, PIK3R4, PKN2, PSMA1, PSMB5, RBM39, RPAP3, RRM1, RUVBL1, SKP1, SLC16A1, SLC1A5, SPAG5, STIL, TCP1, TUBGCP2, TUBGCP6, USP9X, WDR11, WDR62, YTHDF2
Column: mmc1.docx-0-Protein

Paper: PMC13696810
